Paper: PMC3524591
Source: Rummagene, which extracts columns of genes from supplementary tables. Genes are given as human symbols even where the study used another organism, and not in the table's order.

Column: v1.xml-Table_3-Gene
Genes (9): CCL11 FCER1G HLA-DMA HLA-DPA1 HLA-DPB1 HLA-DRA HLA-DRB5 IL5 RNASE3
